Paper: PMC2689273
Source: Rummagene, which extracts columns of genes from supplementary tables. Genes are given as human symbols even where the study used another organism, and not in the table's order.

Column: 1471-2164-10-216.nxml--Unnamed_0
Caption: of approximately 7 Mb (Figure 1). The region contains in human, mouse and cattle 2**4**  Potential QTL related candidate genes with functional relevance, differential expression in divergent phenotypes, and localization within QTL regionsGPIHAMPCD22TYROBPFUT1FCGRTIRF3PRMT1CCR4MYD88CX3CR1CCR8VIPR1CCBP2TLR10TLR1TLR6RFC1
Genes (18): CASP8 IRF3 LY96 TICAM1 TICAM2 TIRAP TLR1 TLR10 TLR2 TLR3 TLR4 TLR5 TLR6 TLR7 TLR8 TLR9 TOLLIP TRAF6

Column: 1471-2164-10-216.nxml--Gene
Genes (17): CCR4 CCR8 CD22 CX3CR1 FCGRT FUT1 GPI HAMP IRF3 MYD88 PRMT1 RFC1 TLR1 TLR10 TLR6 TYROBP VIPR1

Column: 1471-2164-10-216-S4.xls-additional_file_4-Ensembl_gene_ID
Caption: syntenic blocks. Immunologically relevant genes located in these regions are listed in additional file **4**  Additional file 4Immunologically relevant genes in regions of conserved synteny surrounding the TLR1 family cluster, MyD88 and IRF3. The file contains a list of genes located in the regions of conserved synteny which overlap with the discussed QTLs and which are listed in the innatedb gene list [73]. Ensembl IDs, gene names, murine orthologs, gene ontologies (GO term) and chromosomal localisation in human are given. Genes unique to mouse or murine genes for which the human orthologs are not listed in the innatedb gene list are itemized with their position in mouse. Genes considered as functionally relevant are highlighted by green background  Click here for file
Genes (113): ABHD5 ACKR2 ACVR2B ALDH16A1 ANAPC4 ANO10 AP2A1 APLP1 ATP8A1 BAX BCL2L12 CAPNS1 CCR4 CCR8 CD22 CD33 CD37 CGB7 CLEC11A CMTM6 CMTM7 CMTM8 COX6B1 CRTAP CSRNP1 CTDSPL CTNNB1 CX3CR1 CYTH2 DBP DHDH DHX15 DLEC1 DYNC1LI1 EIF1B ENTPD3 FCGRT FFAR2 FFAR3 FLT3LG FTL FUT1 FXYD5 GLB1 GPATCH1 GPI GPR32 HAMP HCST HIGD1A IGFLR1 IL4I1 IRF3 ITGA9 KIRREL2 KLF3 KLK11 KLK3 LIN7B LRP3 MAG MYBPC2 MYD88 NKG7 NKTR NOSIP NPHS1 NUCB1 OXSR1 PCDH7 PDCD6IP PGM2 PIH1D1 PLCD1 POLR2I PPARGC1A PPP1R15A PRMT1 PSENEN RFC1 RHOH RPL13A RPL14 RPL18 RPS11 RPSA SCN1B SEC22C SIGLEC10 SIGLEC11 SIGLEC7 SIGLEC9 SLC25A38 SNRNP70 SOD3 SPHK2 STIM2 STT3B TBCB TGFBR2 TLR1 TLR10 TLR6 TMEM147 TYROBP UBA2 UBE2K UBP1 VILL VIPR1 ZNF146 ZNF302 ZNF792

Column: 1471-2164-10-216-S4.xls-additional_file_4-Gene_symbol
Genes (112): ABHD5 ACVR2B ALDH16A1 ANAPC4 ANO10 AP2A1 APLP1 ATP8A1 BAX BCL2L12 CAPNS1 CCR4 CCR8 CD22 CD33 CD37 CGB7 CLEC11A CMTM6 CMTM7 CMTM8 COX6B1 CRTAP CSRNP1 CTDSPL CTNNB1 CX3CR1 CYTH2 DBP DHDH DHX15 DLEC1 DYNC1LI1 EIF1B ENTPD3 FCGRT FFAR2 FFAR3 FLT3LG FTL FUT1 FXYD5 GLB1 GPATCH1 GPI GPR32 HAMP HCST HIGD1A IGFLR1 IL4I1 IRF3 ITGA9 KIRREL2 KLF3 KLK11 KLK3 LIN7B LRP3 LSM14A MAG MYBPC2 MYD88 NKG7 NKTR NOSIP NTF4 NUCB1 OXSR1 PCDH7 PDCD6IP PGM2 PIH1D1 PLCD1 POLR2I PPARGC1A PPP1R15A PRMT1 PSENEN RFC1 RHOH RPL13A RPL14 RPL18 RPS11 SCN1B SEC22C SIGLEC10 SIGLEC11 SIGLEC7 SIGLEC9 SLC25A38 SNRNP70 SOD3 SPHK2 SPIB STIM2 STT3B TBCB TGFBR2 TLR1 TLR10 TLR6 TMEM147 TYROBP UBE2K UBP1 VILL VIPR1 ZNF146 ZNF302 ZNF792
